Paper: PMC9519330
Source: Rummagene, which extracts columns of genes from supplementary tables. Genes are given as human symbols even where the study used another organism, and not in the table's order.

Column: JO2022-4022960.nxml--Genetic_symbol
Caption: growth factor receptor changes, aberrant epigenetic changes, and loss of heterozygosity of 1p/19q [49] (**Table 5**)  Genetic symbols along with involved pathwaysCTSZEFEMP2SOCS3NF-κB signaling pathway, IL6/JAK/STAT3 signalingSERPINE1TNF- α signalingTGF-β signaling,PLAURCholesterol maintenanceMAP 2 K3mTORC1 signalingPI3K/AKT/mTOR signalingMICALL2MDKEstrogen response lateKDELR2ITGA5
Genes (9): SERPINE1 EFEMP2 KDELR2 ITGA5 PLAUR CTSZ MICALL2 MDK SOCS3
